Paper: PMC9933034
Gene lists read by software from the paper's tables and supplementary files (Rummagene). Names were converted to human gene symbols, whatever the organism studied; row order is not kept.

Column: 40249_2023_1061_MOESM1_ESM.docx-0-Additional_Table_1_Individual_COVID-19_NPI_indicators_definition_and_coding_in_Beijing_and_the_Hong_Kong_SAR; 40249_2023_1061_MOESM1_ESM.docx-8-Additional_Table_9_Collinearity_analysis_between_9_NPIs_indicators_in_Beijing_from_2020_to_2021_using_the_Pearson_correlation_method; 40249_2023_1061_MOESM1_ESM.docx-9-Additional_Table_10_Collinearity_analysis_between_9_NPI_indicators_in_the_Hong_Kong_SAR_from_2020_to_2021_using_the_Pearson_correlation_method
Caption: influenza transmission based on epidemiological principles and previous studies were retrieved to establish the COVID-**1**  Additional file 1: Table S1. Individual COVID-19 NPI indicators, definition, and coding in Beijing and the Hong Kong SAR. Table S2. Combined COVID-19 NPI indicators, definition, and coding in Beijing and the Hong Kong SAR. Table S3. Collinearity analysis between meteorological factors in Beijing from 2011 to 2019 using the Pearson correlation method. Table S4. Collinearity analysis between meteorological factors in the Hong Kong SAR from 2011 to 2019 using the Pearson correlation method. Table S5. The goodness of fit of the predictive GAM models in Beijing with blocked cross-validation method. Table S6. The goodness of fit of the predictive GAM models in the Hong Kong SAR with blocked cross-validation method. Table S7. Collinearity analysis between relative change of meteorological factors in Beijing from 2020 to 2021 using the Pearson correlation method. Table S8. Collinearity analysis between relative change of meteorological factors in the Hong Kong SAR from 2020 to 2021 using the Pearson correlation method. Table S9. Collinearity analysis between 9 NPIs indicators in Beijing from 2020 to 2021 using the Pearson correlation method. Table S10. Collinearity analysis between 9 NPI indicators in the Hong Kong SAR from 2020 to 2021 using the Pearson correlation method. Table S11. Collinearity analysis between combined NPI indicators in Beijing from 2020 to 2021 using the Pearson correlation method. Table S12. Collinearity analysis between combined NPI indicators in the Hong Kong SAR from 2020 to 2021 using the Pearson correlation method. Table S13. The goodness of fit of the GAM models with blocked cross-validation method in Beijing and the Hong Kong SAR, 2020-2021. Table S14. The potential impact of each individual and combined NPI on weekly ILI counts in Beijing and the Hong Kong SAR, 2020-2021*. Table S15. Multivariable analysis for the potential impact of NPIs on weekly ILI counts in Beijing and the Hong Kong SAR, 2020-2021*. Table S16. The potential impact of each individual and combined NPI on weekly ILI counts in Beijing and the Hong Kong SAR, 2020-2021*. Table S17. Multivariable analysis for the potential impact of NPIs on weekly ILI counts in Beijing and the Hong Kong SAR, 2020-2021*
Genes (7): HMX1, C4A, C5, C2, C3, C7, C6
